Paper: PMC3526454
Gene lists read by software from the paper's tables and supplementary files (Rummagene). Names were converted to human gene symbols, whatever the organism studied; row order is not kept.

Column: 1471-2105-13-244.nxml--Gene_Symbol
Caption: (data not shown). The summarized results for the DE genes are shown in Table **3**  The expression ratio of the genes tested in the qRT-PCR assays, determined by the Pfaffl methodACTG1SKIV2L2C12orf35B2MDYNLT1ILKAPTARDBP
Genes (7): RESF1, B2M, ILKAP, MTREX, TARDBP, ACTG1, DYNLT1

Column: 1471-2105-13-244.nxml--Gene_information
Genes (10): PGK1, ACTG1, SRRM1, B2M, MTREX, UBE2Z, DYNLT1, TARDBP, ILKAP, COX4I1
